Paper: PMC10326030
Source: Rummagene, which extracts columns of genes from supplementary tables. Genes are given as human symbols even where the study used another organism, and not in the table's order.

Column: 41598_2023_Article_37950.pdf-1-Biomarker
Genes (21): HLA-DRA, NOS2, MS4A4A, CCR7, ITGAM, HLA-DPA1, HLA-DPB1, ITGAX, CD4, CD1C, CD79A, CD8B, CD19, NRP1, CD163, HLA-DQB1, PTGS2, IRF5, CEACAM8, VSIG4, CD8A
